Paper: PMC10265103
Gene lists read by software from the paper's tables and supplementary files (Rummagene). Names were converted to human gene symbols, whatever the organism studied; row order is not kept.

Column: ADVS-10-2205859-s001.pdf-0-Gene
Caption: diameter. In addition, a TEM image of the Mn3O4 nanoparticles at low magnification (Figure **S1**)  Supporting Information  Click here for additional data file
Genes (5): ADAMTS5, COL2A1, GAPDH, MMP13, PTGS2
